Paper: PMC2826709
Gene lists read by software from the paper's tables and supplementary files (Rummagene). Names were converted to human gene symbols, whatever the organism studied; row order is not kept.

Column: NIHMS167245-supplement-4.xlsx-GCM_lists-Unnamed_6
Genes (114): EGFR, LRP1B, CNP, SCGB3A1, KRAS, LRRC10, TUBB8, PLAT, PTPRD, LSAMP, CDK6, POTEB, CDKN2A, GPC5, MCL1, IGF1R, E2F3, SOX12, FLRT3, PRKCI, APC, LTO1, AKT3, BIRC7, WWOX, MYCL, RBFOX1, WT1, AR, PTP4A1, TERT, SHOX, TSPAN31, GAB2, SFTPA1, CADM1, ADAMTS20, NEGR1, MYC, BCL2L2, SPRY3, BIRC2, BBC3, VPREB1, CSMD1, MYT1L, NF1, ETV6, ELK3, REG4, RB1, ZNF217, SFN, NCAPG2, PRSS1, PRKN, TUBGCP4, DCC, MDM4, CABLES1, MET, RRM2B, MAGI3, PIK3CA, HBZ, ANKS1B, NKX2-1, TUBGCP6, FOXO1, RPS6KB1, TP73, CDH13, CLDN4, FHIT, PEA15, IRS2, TUBGCP3, JUN, ZNF750, RASSF7, DMD, COLEC12, VEGFA, CNTNAP2, PTEN, MAPK7, FOXD4, CHFR, FLT4, PARD6G, ZNF141, ZNF596, HMGA2, CHL1, ZNF324, MDM2, MELK, CRKL, FGFR1, PARD3B, ATP1B2, CCNE1, SDK1, LATS2, NAALADL2, WSB1, FOXC1, POU1F1, PRIMA1, WNK1, RBL2, DSCAM, BPTF, MYCN

Column: NIHMS167245-supplement-10.xlsx-snp_gistic_overlap_w_gene_gisti-Unnamed_6
Genes (11): APC, NF2, TP53, TERT, KRAS, PTEN, WT1, MYC, VHL, ATM, EGFR
